Paper: PMC12279975
Gene lists read by software from the paper's tables and supplementary files (Rummagene). Names were converted to human gene symbols, whatever the organism studied; row order is not kept.

Column: 41398_2025_3470_MOESM2_ESM.xlsx-Table_S3-Table_S3_Significant_TSEM_hits_for_the_Autoimmune_Disease_Factor
Genes (50): PGAP3 HSD17B8 SNRPE GSDMB H1-1 AFF3 DAXX ORMDL3 H2AC7 IP6K3 TSFM H4C11 RPS6KA4 PPP1R14B CUTA MFSD6 LTF BCL2L15 GIN1 MAPKAPK5 BAD PSMD5 ALDH2 HECTD4 SKAP2 IL12A EEF1AKMT3 BTN2A1 CCDC88B BAK1 PTPN22 INPP5B BTBD8 MAGI3 PSTPIP1 ACAD10 LZTFL1 NEK6 ZBED8 ZSCAN16 TAPBP TRAFD1 H4C13 TNPO3 ATXN2 DCLRE1B ERBB2 PRSS16 RSBN1 H2AC8

Column: 41398_2025_3470_MOESM2_ESM.xlsx-Table_S4-Table_S4_Significant_TSEM_hits_for_the_Celiac_Disease_Factor
Genes (28): H3C3 ZNF165 PRSS16 BTN3A3 H2AC8 BTN2A1 H3C1 H2AC7 ZKSCAN8 BAK1 IP6K3 ZBTB9 DAXX H2BC4 CARMIL1 ZSCAN16 LEMD2 H1-1 HMGN4 BTN2A2 H4C3 ZNF184 BTN3A2 H4C2 H2BC3 ZNF391 CUTA H2AC15

Column: 41398_2025_3470_MOESM2_ESM.xlsx-Table_S5-Table_S5_Significant_TSEM_hits_for_the_Mixed_Pattern_Disease_Factor
Genes (32): TRIM47 BAD GALK1 VKORC1 FYN SNAI1 SLC16A10 KAT8 PUS10 ZNF668 H4C8 CTSW INSM2 ZNF646 STX4 ILF3 IRF1 PRSS36 RPS6KA4 SNX32 PEX13 PLCL2 RNF114 WBP2 HSD3B7 TRAF3IP2 PPP1R14B RNF145 KLRC4 CCDC88B HSPA4 ZC3H12C

Column: 41398_2025_3470_MOESM2_ESM.xlsx-Table_S6-Table_S6_Significant_TSEM_hits_for_the_Autoinflammatory_Disease_Factor
Genes (36): ADCY3 DEMA1 INKA1 MON1A TDRKH IKZF3 MED24 TRAIP PGAP3 PTGER4 IRF1 QRICH1 ERAP2 RBM5 CUL2 RNASET2 IL18R1 GSDMB RHOA IL1R1 TSPAN14 ORMDL3 CENPO GPX1 SMURF1 RBM6 C3orf62 DLD LAMB2 IRF6 RNF123 ATG16L1 SLC38A3 IL33R CREM SLC16A10

Column: 41398_2025_3470_MOESM2_ESM.xlsx-Table_S7-Table_S7_Significant_TSEM_hits_for_the_Internalizing_Disorders_Factor
Genes (23): PRSS16 B3GLCT AMIGO3 DENND1A BTN3A2 CTNND1 SLC4A9 SENP7 AREL1 H2AC7 NMU MEF2C MED24 SORCS3 ANKK1 PCDH9 RAB27B DCC H4C13 TCF4 H4C11 TMEM106B ZKSCAN8

Column: 41398_2025_3470_MOESM2_ESM.xlsx-Table_S8-Table_S8_Significant_TSEM_hits_for_the_Neurodevelopmental_Disorders_Factor
Genes (21): RNF123 CARF MED8 MON1A ANKK1 NAA80 TRAIP GSDME NBEAL1 ARTN LSM6 CTNND1 KDM4A TMEM161B XRN2 KIAA1614 UBA7 ICA1L HYAL3 GLYCTK CPEB3

Column: 41398_2025_3470_MOESM2_ESM.xlsx-Table_S9-Table_S9_Significant_TSEM_hits_for_the_Schizophrenia_Bipolar_Disorders_Factor
Genes (111): H3C1 NAT8 KMT5A RAB27B PELI3 RPS17 NMB REEP2 CSDE1 C16orf86 ACTR5 SLCO4C1 ZNF165 ALMS1 ZNF184 ZBTB7B HOMER1 ZNF804A TPRKB C3orf49 GNL3 NAGA OGFOD2 ZMAT2 GLT8D1 ZSCAN16 GFOD2 BAG5 WDR82 ZNF391 MAIP1 CYP2D6 WAC RASGRP1 CYP17A1 ZNF101 MPHOSPH9 SF3B1 GAL3ST3 CHADL ZC3H7B SETD6 XRCC3 CNNM2 H2AC7 C15orf40 YWHAB USP35 SLC25A27 BTN2A2 ITIH3 XPNPEP3 GIGYF1 ZSCAN2 GLYCTK DCLK3 PDF ZKSCAN8 ATG13 FANCA AS3MT H4C11 NEK4 SP4 PACSIN3 KMT2E H1-1 VPS4A SNAP91 PBXIP1 WDR73 THOC7 TMEM178B STAB1 PARD6A SMIM45 HARS2 MOB4 WIPF3 MRPS33 CACNA1D COX8A RANBP10 BTBD1 SGO2 H4C13 PCGF6 PSMA4 PLCL1 SPATA31H1 COG8 NDFIP2 GATAD2A IP6K3 STIMATE H4C8 NACAD NIP7 PHETA2 MDK HYKK SFMBT1 MRM2 MCHR1 CLCN3 TWF2 BTN3A2 ARL6IP4 ABCB9 TSSK6 CDHR1
